Paper: PMC7275405
Source: Rummagene, which extracts columns of genes from supplementary tables. Genes are given as human symbols even where the study used another organism, and not in the table's order.

Column: 12906_2020_2939_MOESM1_ESM.xlsx-Sheet1-Unnamed_1
Caption: Additional file 1: Supplementary 1. Proteins related to NSCLC (n = 406)
Genes (397): FCN3, HSD17B6, MARCO, IGFBP3, NMU, TRIP13, E2F8, CASP8, TK1, CPB2, CDH13, FLRT3, NEK2, SLPI, TERT, EDNRB, TPX2, FNTB, ITGB4, APC, AKT1, MMP2, ROBO1, SYP, SFTPD, CD36, SPOCK1, FMO2, SFTPA2, CYLD, LPL, IGF1R, CTHRC1, FHIT, KIF4A, ERCC1, PRC1, STXBP6, FANCI, MMP1, SMARCA4, IL6R, CORO1C, GIPR, HES1, AQP4, SLC34A2, RASSF1, STK11, TCF21, COL10A1, IL10, SFRP2, IGF2BP3, ADAMDEC1, ANGPT1, PLEKHH2, VEGFA, ATAD2, CD9, AREG, CDO1, PREP, SHMT2, SNTN, BIRC5, MMP11, FNDC1, ABCB1, PYCARD, TPBG, BAP1, MS4A15, GPR87, MS4A2, EXO1, SCGB1A1, MDM2, NRAS, SGCG, IL6, ECRG4, CST1, SELENOS, ABCA8, RRAD, ERBB4, FOXM1, SLIT2, RBM7, PDGFRB, CA4, CST6, SACK1A, MCM2, GCLC, CAT, CACNA2D2, PDK4, ACVRL1, ITGB1, EGFR, SDC4, GREM1, FHL1, GSTP1, AURKA, NUF2, DAPK1, COL6A6, VGLL3, ENO2, S1PR1, C1QTNF7, HMMR, KIF20A, FABP4, ICAM2, SCN7A, HSP90B1, MT1M, MAP2K2, KL, NKX2-1, LRRK2, OXTR, GPM6A, KEAP1, STAT3, HORMAD1, MAMDC2, BRAF, PBK, SPINK1, MCM4, DSP, FLT1, KCNT2, MAGEC1, SELP, MMP12, TGFA, SLC67A1, AKR1B10, TNNC1, PTEN, VIPR1, ACADL, HMGB3, PRDX1, UBE2C, H2BC9, SPAG5, PIK3CA, CHGA, PIP5K1B, TNFSF10, CA9, PRAME, FHL5, CD74, PLBD1, EGFL7, ASPA, PCDH17, MAGEA3, PTGS2, CYP4B1, PGAM1, ASPM, XPC, PTHLH, HBB, KIF11, CLDN18, NOTCH3, PLEK2, GCNT3, WWC2, KRAS, ATM, PHGDH, ADCY4, ESAM, ADAMTS1, ITGA8, CAMK2D, DUSP3, MUC1, HLF, GKN2, MKI67, IGSF10, DEPDC1B, TSPAN7, ROS1, PLAU, CTAG1A, OSMR, DRD2, RGS17, PEBP4, CLIC5, NCOA3, MXRA5, ELAPOR2, DNMT1, ANKRD22, IL33, CHFR, TP53, MMP13, NFE2L2, STX11, RRM2, FOS, MFAP4, NDC80, AVEN, NNAT, SPP1, ETV4, NUSAP1, CCNA2, FILIP1, ADH1B, CDH3, HHIP, NCAPG2, UHRF1, FGFR2, CDKN3, HJURP, PDGFRA, AKT2, EPHB4, AKR1C1, ATF3, MELK, MS4A1, SLC46A2, EML4, CXCL8, DNASE1L3, TMEM100, MAGEC2, MYC, TEK, FGF9, CYP2E1, MMP9, ABCC4, MTOR, CHEK1, IL33R, ZNF385B, LGALS1, HS6ST2, CEACAM5, KRT6A, MT3, SFTPC, SPC25, SOX2, CDH5, DLGAP5, HIGD1B, ZWINT, RHEB, DEPDC1, ANKRD29, ERGIC3, H2BC5, RET, KIT, FASLG, UBE2T, OLR1, KDM1A, CEP55, CCNB1, IL2RG, KDELR3, GLIPR2, GPR146, LRRN3, ANLN, KIF14, DDR2, PDCD1, BUB1B, TFAP2A, TMOD1, UGT8, MAD2L1, RECK, RRM1, FGD5, EDN1, GSTM2, AGER, COL17A1, REEP1, SLC19A3, CLEC1A, PHLDA2, LYVE1, INMT, ABCA3, CSF3, TOP2A, MND1, MET, BTNL9, CARD18, CENPE, TTK, THBS2, SLC1A1, HRAS, AXL, CDC20, SLC7A5, FERMT1, UCHL1, CRABP2, PLA2G1B, NCAPG, NDRG1, FGFR1, ASF1B, FAM107A, ZBTB16, JAM2, RAF1, LRRC32, DSG2, SOD2, WIF1, NCKAP5, PTPRB, TUSC2, CCDC68, PLLP, ALK, CDC6, PHACTR2, ERBB3, EMCN, ENO1, LAMP3, TMPRSS4, PSAT1, CDCA5, FOSB, ERBB2, LRRC36, SUSD2, CERT1, KIF2C, PRR13, PXN, CXCL13, NOSTRIN, SLC6A4, PPIA, KDR, ARRB1, DAPK2, TGFB2, SOSTDC1, GJB2, PECAM1, LDLR, NQO1, FOXO3, KIF5B, TYMS, KIF15, TNFRSF10A, TCN1, CHRDL1, MAP2K1, CLPTM1L, CAV1, HBA2, EZH2, AGTR1, SULF1, CIMIP1, RB1, ABCA6, COL11A1, CD80, CDK2, OPRM1, SLC7A11

Column: 12906_2020_Article_2939.nxml--Gene_name; 12906_2020_Article_2939.nxml--Target
Caption: targets (FABP4, ABCB1, LDLR, PTGS2 and SDC4) were investigated through molecular docking simulations. The **3**  Docking information of five targets with their corresponding compoundsFABP4ABCB1LDLRPTGS2SDC4
Genes (5): PTGS2, SDC4, ABCB1, LDLR, FABP4
